Gene lists read by software from the paper's tables and supplementary files (Rummagene). Names were converted to human gene symbols, whatever the organism studied; row order is not kept.

Genes (46): LGALS9, CD40, LAG3, CD244, CTLA4, TNFSF4, CD274, CD200, ADORA2A, CD160, BTLA, TNFRSF8, TMIGD2, CD70, NRP1, TNFSF18, CD28, CD276, CD27, VTCN1, TNFSF9, TNFSF15, IDO1, IDO2, TNFRSF25, HAVCR2, PDCD1LG2, TNFRSF14, CD200R1, TNFRSF4, ICOS, TNFRSF18, CD40LG, ICOSLG, HHLA2, TIGIT, CD44, KIR3DL1, CD48, LAIR1, CD80, TNFSF14, BTNL2, TNFRSF9, PDCD1, CD86
Column: 12672_2025_4106_MOESM3_ESM.xlsx-Sheet1-gene

Genes (175): KLRC2, SF3B4, OASL, MT1X, ADM5, ERBB3, PLA2G4E, TLE2, MT1F, RSAD2, CCL3L1, JPH3, IFI44L, PTBP2, ZNF473, HOXD1, BST2, IFIT2, AQP11, IGSF9, OAS2, ARVCF, IL4I1, PCDHA10, MAEL, CFP, HSPA8, CHRNA3, FAM86B2, BAIAP3, USP18, SOX9, RSPH1, RGPD5, COL4A3, LSMEM2, CD22, PPM1M, SLC15A3, APOL4, EFHD1, PTAFR, LRRC7, PSG1, SLC11A2, RASSF6, SAMHD1, DHDH, PATL2, NAALAD2, KRTAP2-4, FAM180A, RGS2, ZP1, MAFB, SNAI1, GJD3, PDCD1, HSPE1, FBLN7, UTS2B, COL15A1, FGF9, CLDN6, IFI44, HERC6, SACK1E, IER5L, PARP10, CRIP1, PAX5, TMEM225B, MT-ATP8, PLSCR1, KRTAP2-3, IFIH1, PER2, HSPA1A, IFIT5, NOB1, RIGI, IFIT1, CTSS, NAPRT, ZFPL1, EGR1, SERF1B, RPS27, DNLZ, HSPB9, CXCL8, GBP4, STIP1, IL11, EGR3, RNF224, PGF, LCN2, LRIT3, ATXN7L2, TMEM52, NME9, SAMD9, SYT7, MLC1, KLF2, TAF12, EPSTI1, NPC1L1, LXN, CMPK2, ZC3H12B, ISG15, FAM222A, LMCD1, DHRS9, SIM2, FAM131B, ISG20, PRTN3, RTBDN, TRANK1, CLU, OAS3, KCNN1, NGFR, PMEPA1, CCN2, KRT80, RAB33A, ISG20L2, NLRC5, CRHR2, MT1G, HELZ2, ADPRH, DRC12, JMJD7, RADIL, SMIM24, IFIT3, IFI35, PCDH12, WFDC2, ABI3BP, POLR1G, CXCL1, ITIH5, NR1D1, ADAMTS9, HSD11B1L, SELPLG, LGI2, SLC26A9, DDX60, IFI6, MX2, CCL3, SLPI, A2ML1, SNIP1, CXCL10, HSPA2, TUBB3, ACOT2, LETM2, PPARD, IL6, RP1, PARP14, FOXC1, RASL11B, CGN, ZNF674, TNFRSF10D
Column: 12672_2025_4106_MOESM7_ESM.xlsx-Sheet1-gene_name

Paper: PMC12690035
